Source: Rummagene, which extracts columns of genes from supplementary tables. Genes are given as human symbols even where the study used another organism, and not in the table's order.

Genes (178): ADGRB2, ADGRE5, AKAP12, ALKAL1, APLP1, AREG, ARHGEF10L, ATG5, ATRN, BAD, BAG5, BAX, BCL6, BLK, BLM, BLTP1, BMP6, BORCS8-MEF2B, BRMS1L, BTK, CACNA1E, CACTIN, CAPRIN2, CAV3, CCL1, CCL19, CCNJL, CD163, CD79A, CDC20, CEACAM1, CORO1B, CRLF3, CXCL10, CYBRD1, DHFR, DYNLRB1, EGLN1, EIF2AK3, EIF2S2, EMSY, ENHO, ERRFI1, FAM20A, FXR1, GALNT17, GDF15, GGNBP2, GNL3L, H4C6, HAMP, HECTD3, HLA-DRB1, HOXA7, HOXC4, HPN, HSD17B7, HTR2B, HTRA1, ID2, IDH2, IFNB1, IFNK, IFT70A, IK, IL10, IL12RB1, IL18R1, IL1B, IL2RA, ISL2, ITGB6, KCNA2, KCNIP3, KCNMB1, KCNQ1, KIF16B, KIR3DL2, KLHL24, KPNA4, LILRA5, LRFN3, LRP6, LRPAP1, MAGED1, MAP1B, MAP3K9, MAPK7, MAPKAPK2, MED1, MMP2, MPZ, MUS81, MYADM, NEUROD1, NODAL, NPPA, NTN3, NTRK1, NUB1, ODAM, OR51Q1, OTOG, P4HTM, PAEP, PARP10, PDX1, PI3, PIH1D1, PKD1, PLCB2, PLCE1, POU5F1, PPFIA2, PPHLN1, PPID, PRKCQ, PRKDC, PSEN1, PSMA7, PSMC3, PSMD11, PSMD12, RAB41, RAB44, RAE1, RAET1G, RAG2, RALB, RGMA, RHEX, RHOA, RHOG, RIC3, RNF125, RNF34, RPL26, RPL3L, RPS6KA5, RPSA, S100A7, SAFB, SCD, SCO1, SERPINF2, SH3GL3, SIX1, SLC25A38, SMURF1, SNTA1, SORL1, SOS1, SOX10, SOX17, SPPL2A, SRP68, SSTR2, SUV39H1, SYNGAP1, TAGLN2, TBCD, TF, THAP9, TLR10, TLR2, TNF, TNFRSF1A, TRIM5, TTPA, UBE2D3, USP6, UTRN, VEGFB, VIPAS39, WNT3, WNT3A, WWC2, ZNF692
Column: bt-30-1-98-supple2.xlsx-GO_BP-Unnamed_699

Genes (179): ADIPOQ, AHI1, AIRE, AKIP1, ALKBH5, APOC1, APOE, ASB13, AURKB, BAG2, BCHE, BLTP1, BMERB1, BST2, C3, CABP1, CARTPT, CATSPERG, CCL2, CCL21, CCL3, CD79B, CDK5RAP3, CEACAM1, CEMIP, CFLAR, CHMP6, CLIC5, CNNM2, CRLF2, CYP4F2, DPH6, DYDC2, DYNLT1, EEF1E1, EHD3, ENPP2, FAAP100, FIBIN, FYRD1, GOLPH3, H4C12, HACD3, HAND2, HIF1AN, HLA-G, HOXB9, HOXC10, HSPE1, HTR2C, IFT88, IHH, IKBKG, IL12A, IL13, IL1A, IL1RN, IL4, INO80, INS, IPO5, IQGAP1, IRAG2, IRAK1, IRGM, ITGB1BP1, ITGB7, KCNA3, KCNN1, KCNQ2, KIF14, KIRREL3, KIT, LCE3A, LMBR1, LOXL4, LTA, LTBP1, MAP2, MAP3K10, MAP3K15, MAP4K2, MAPK8IP1, MEF2C, MLEC, MMP7, MYDGF, NANOS3, NCBP2L, NF1, NIBAN2, NIN, NKAP, NPSR1, NR4A2, NR4A3, NRARP, NRAS, NRG2, NTRK2, NUMBL, OFD1, OR51I1, PAFAH1B1, PALB2, PARP6, PDE3A, PDGFA, PID1, PKP1, PLK1, PLN, PPARG, PPEF2, PRAMEF8, PRDM1, PRKCZ, PSEN1, PSMB1, PSMC4, PSMD12, PSMD13, PTAFR, PTGIS, PTN, PYCR1, RAB15, RANBP2, RCC2, RIF1, RNF2, ROGDI, RPL4, RPS3, S100A12, SALL1, SDCBP, SERPINA4, SGSH, SHARPIN, SHH, SLC30A1, SLC35D3, SLC8B1, SLC9A1, SMPD4, SMYD2, SOX4, SPARC, SPEF2, SPG7, SRC, SRP72, SSH3, SSTR3, TBC1D10C, TCIM, TEK, TEKT1, TERF2IP, TESC, TGFB1, THOC2, TLR3, TMPRSS9, TMSB10, TNFRSF1A, TNFSF11, TRAK2, TRIM67, UBE2E1, UBE2G2, UGT1A8, USP2, VDAC1, VEGFC, VPS33A, WT1, ZCCHC3
Column: bt-30-1-98-supple2.xlsx-GO_BP-Unnamed_700

Genes (180): ACSM4, ACVR2B, ADGRB3, ALG1L2, ANP32A, APBB2, ARF1, ARK2C, ASTL, ATOH8, ATP6AP1, ATP6V1G1, ATXN7L3, BARHL2, BCAS3, BCL11B, BMP4, BRAF, CABP4, CACNA1F, CCDC14, CCK, CCL19, CCL3, CD34, CD36, CD38, CD40, CD44, CD81, CD84, CDA, CDC42, CDC42SE1, CEACAM1, CEMIP, CHMP4C, CRLF2, CYP20A1, DHX33, DMRTC2, DNAJC10, EHD2, ELL3, EPC1, FAS, FASLG, FBLIM1, GDF6, GPR153, GPR157, H4C11, HMGB1, HOXC11, HRAS, HTR2B, HUS1, IFITM1, IFNG, IL12B, IL1B, IL4R, INSIG1, ITGA6, ITGB8, KCNA4, KCNJ11, KCNN2, KCNQ3, KLHL22, KLHL36, KNG1, KRT8, LAMTOR3, LCE3B, LGALS3, LIN37, LRP1, LRRC24, LTF, LTK, MAP3K11, MAP4, MBD3, MCPH1, MEF2D, MKKS, MYOM2, NF2, NME5, NOD2, NOTCH1, NTRK3, NUP43, NUSAP1, OR51I2, PAF1, PCGF5, PDGFA, PDGFC, PDLIM7, PGLYRP1, PHIP, PLAA, PLK1, PNOC, PPIA, PPME1, PPP1R2C, PPP2R3C, PRAMEF17, PRKDC, PRSS41, PSEN2, PSMB2, PSMC5, PSMD13, PSME1, PTAFR, PTPRM, RAB20, RAB27A, RAB39A, RANBP2, RANGAP1, RFLNB, RIN1, RINT1, RPL5, RPS7, SAA1, SCIN, SCP2, SDC1, SEC13, SEM1, SERPINB5, SERPINE1, SGIP1, SHISA2, SHISA7, SLC11A1, SLC35F6, SLC9D1, SLITRK6, SMARCD3, SNX6, SOX9, SPINK1, SPP1, SRPRA, SSTR4, STEAP4, SUFU, SYK, TARM1, TERF1, TFRC, TGFB2, TICRR, TIPE2, TLR4, TMEM161A, TPR, TRA2B, TRPM7, TRPV1, TSLP, TTBK1, TTR, UBE2G1, UBE2L3, UBXN8, UGT1A7, USP10, VPS13D, VSIG1, WARS1, YEATS2, YY1
Column: bt-30-1-98-supple2.xlsx-GO_BP-Unnamed_701

Genes (174): ACTG1, APC, APP, AQP3, ARG2, ASAP2, ASS1, ATAT1, BCAR1, BEST2, BFSP2, BHMT, BICDL1, BMAL1, C1QTNF12, CALCB, CALM1, CAPN3, CCL11, CCL5, CD28, CD40, CD40LG, CEP63, CX3CL1, CXCL12, CXCL8, DMRTA1, DPYSL5, EHMT1, ELOF1, ERBIN, FAM20A, FAT4, FBXO31, FOXK2, GPR15LG, GREM2, H3C13, H4C3, HHIPL1, HMGB2, HOXC13, IAPP, IDH1, IFNW1, IKBKB, IL12RB1, IL5, IL6, INSR, IRAK2, IRGM, IST1, ITGB1BP1, JAK2, KCNA5, KCNN4, KCNQ1, KCNS1, KDM2B, KLF4, KLHL9, LAMA5, LBP, LCE3C, LHX8, LIMD1, LMO2, LTA4H, MAGEF1, MAP2K1, MAP6, MAPK12, MATR3, MCUB, MEIS1, MIIP, MKS1, MMP3, MYLK3, MYO3A, NANOS1, NDST4, NEK4, NFATC1, NGB, NPC1, NPRL3, OAS2, OAZ3, OGDH, OR52D1, OXR1, P2RY12, PAK6, PDE5A, PDF, PDGFB, PIAS1, PIK3R4, PINX1, PKIA, PMAIP1, PMEPA1, PML, POU4F2, PPARA, PPIB, PPL, PPM1D, PRDM9, PRKACA, PRKAG2, PRKRIP1, PRMT2, PSMB3, PSME1, PSME2, PTEN, PTGER1, PTH, PTPN2, RAB22A, RAB34, RAF1, RANGAP1, RBBP6, RESF1, RHOA, RNF14, ROCK2, ROR2, RPGRIP1, RPH3AL, RPL14, RPS27A, SERPINB2, SERPINB6, SIX1, SLC27A1, SLC30A2, SLC34A1, SMO, SNCAIP, SOX10, SPHK1, SPTBN5, SRC, SRCIN1, SRI, SSB, SSTR5, SUSD4, TAF1, TBX20, TERF2, TGFB1, TGFB3, TLR9, TMBIM1, TRIM5, TSLP, UBA52, UBE2G2, UCP2, USP8, WNT2, XRN1, YWHAE, ZFX, ZFYVE19, ZKSCAN3, ZRANB1
Column: bt-30-1-98-supple2.xlsx-GO_BP-Unnamed_702

Genes (174): AACS, ADGRG6, AHI1, AIRE, ANO1, APOBEC4, APPL2, ARHGEF2, ARHGEF5, ARHGEF7, ATF7IP, ATP2B1, ATP7A, AURKAIP1, B4GALT6, CAMK1D, CAV1, CCL7, CDK5RAP3, CHST2, CNTN5, DDR2, DOT1L, DRC1, DUSP22, DYSF, EGLN1, EIF2A, EIF3A, ESX1, EXOSC5, FNIP1, GAB2, GADD45GIP1, GORASP1, H4C8, HES1, HES5, HKDC1, HMGCL, HOXD3, ICAM1, IDH2, IFT56, IGBP1, IL10, IL11, IL12RB2, IL15, IL1B, IL21, IL6, ILDR2, INS, IRF4, ISL2, ITIH5, JUN, KCNA6, KCNQ1, KCNQ2, KCNS2, KCTD17, KDR, KMO, KRAS, KRT76, LAMB1, LCK, LEFTY2, LHX5, LSM10, LYN, MALRD1, MAP2K5, MAPK1, MAPK8IP1, MAPT, MEGF10, MEIS2, MMP8, MMP9, MSN, NFATC4, NHEJ1, NOD2, NPFFR1, NREP, NSFL1C, OAS3, OMG, OPN1MW2, OR52H1, OR56B1, PAK1, PDGFRA, PDX1, PML, POFUT3, POR, PPARD, PRDM14, PRKCA, PSMC6, PSME2, PSMG2, PTGER2, PTGER4, PTGS1, PTGS2, RAP1A, RAPGEF2, RERG, RGL2, RGN, RILPL1, RNF122, RNF31, RPA1, RPL7, RYK, SDCBP, SEBOX, SEMA3G, SEMA4C, SEMA4G, SEMA5A, SENP2, SERPINB3, SERPINE2, SERPING1, SIX3, SLC30A3, SLC35B2, SLC38A4, SLC66A1, SLC8A3, SNAP25, SNX9, SOCS5, SOX11, SOX13, SRD5A1, SRR, SSR3, STAC, STK3, STXBP5L, SUFU, TAF4, TAX1BP1, TAX1BP3, TESK1, TESPA1, TET2, TICAM2, TIMP2, TIPIN, TMEM79, TRIM8, TRPM4, TSC1, TSLP, UBB, UBE2H, UPB1, VIL1, VSIR, VTCN1, WFDC1, WNT5A, YWHAH, ZFP36L1, ZNF35
Column: bt-30-1-98-supple2.xlsx-GO_BP-Unnamed_703

Genes (175): ABCD3, ACKR3, ACTR5, AIM2, ANAPC5, ANKZF1, ANO1, ARL4D, ASPA, ASPN, AXL, B4GALT5, BAP1, BCL10, BRCA1, BRCA2, C1QBP, CACNA1A, CALCR, CASK, CATSPER4, CBFA2T2, CBLL1, CCAR1, CCL8, CD36, CD38, CD40LG, CD63, CEACAM1, CER1, CNFN, CNNM2, CUBN, CXCL12, DCUN1D1, DUSP16, ELMO1, ERAP1, EZR, FBXW4, FIBIN, FIGNL1, GDE1, GGNBP2, GGTLC3, GTF2H5, H4C2, HCAR2, HEPHL1, HHEX, HMGA2, HMGCR, HOOK1, HOXD4, HRAS, HSF1, IDH3B, IFIH1, IFITM1, IFNE, IGF1, IL12A, IL12B, IL13, IL17A, IL1R1, IL6R, INPP5B, IRF3, IRS1, JUP, KCNQ3, KIRREL1, KISS1, KLHL12, KLHL15, KNL1, L3MBTL3, LAMC1, LAMTOR4, LCP2, LILRA5, LIME1, LTF, MAP2K1, MAP3K5, MAPK3, MARK1, MAVS, MFF, MMP14, MMP9, MMS19, MTA1, MUC1, NDFIP2, NDUFS7, NFE2L2, NLE1, NME9, NR4A2, NTF3, OLR1, OPA1, OR52N4, OR8G3, PANK2, PDPK1, PEA15, PELO, PGBD1, PIAS1, PIH1D1, PIP4K2B, PKP4, PPARG, PPM1F, PPP1CA, PRKX, PSMB4, PSMD6, PTEN, PTGER4, PTGS2, RAB1B, RAF1, RAP1B, RARRES2, RASIP1, REG3A, RGMA, RHOA, RIF1, RIMS2, RIPPLY3, RPA2, RPL7A, RRAGC, RTN4, S100A4, SDHA, SEMA7A, SERPINB8, SFRP1, SHMT1, SKI, SLC30A4, SMO, SNCA, SOD1, SP1, SPECC1, STAR, STC1, STIL, STK4, TAF5, TBC1D26, TGFB1, THBS1, TLR5, TNFSF11, TRIB3, TRIP11, TRPM4, TSPEAR, TWIST1, UBC, UBE2I, UTP3, VANGL2, WNT7A, ZBTB16, ZNF598
Column: bt-30-1-98-supple2.xlsx-GO_BP-Unnamed_704

Genes (170): ADA2, ALX1, ANAPC7, APOE, APPL2, AR, ARID4B, ARNT, ATAD5, ATP2B4, BCL11B, BCL2, BLOC1S5, CACNA1B, CACNA1S, CCL1, CCL11, CCNB3, CCNP, CD44, CFAP43, CLSTN3, CTDP1, CUL4B, CYBRD1, ECSCR, EEF1E1, EEPD1, EIF1AY, EPPK1, EXOSC9, FAM20C, FFAR4, FGFRL1, FOXN1, H4C5, HIP1, HMGA1, HOXD8, HRH1, HS3ST6, HSF2, IDE, IDH3G, IFT57, IGF1, IL12B, IL15, IL18, IL1RN, IL6ST, IRS1, KARS1, KCNA7, KCNS3, KIT, KNL1, KRT18, LAMC2, LATS1, LDLR, LHX9, LY86, LY9, MADD, MAP2K6, MAPK8, MARCO, MATN2, MED1, MEN1, MFSD2A, MICAL3, MMP12, MMP19, MSH2, MUC4, MVP, NCOA4, NFKBIA, NPEPPS, NR4A3, NTF4, OBSCN, OC90, ODAD1, OPCML, OPRK1, OR56B2, P3H1, PAX2, PDLIM7, PHF14, PIAS4, PID1, PPARA, PPIC, PPP1CB, PPP2R5B, PRKCD, PRL, PSMB5, PSMD4, PSMD6, PTCH1, PTGFR, PTPN9, PUS7, PYCR1, QRICH1, RAG1, RAPGEF2, RARRES2, RCN3, RCOR3, RELA, RHOB, RHOJ, RPA3, RPL8, S100A7, SCIN, SDHB, SEMA3F, SEMG1, SERPINB9, SFRP1, SFRP2, SH3BP5L, SHH, SKIL, SKOR1, SLC12A8, SLC41A3, SLC6A15, SLIRP, SLIT2, SMURF1, SNCA, SOCS1, SOCS5, SORL1, SOS1, SP100, SREBF1, STAT3, STIM1, STK10, TAF11, TAS2R5, TGFB3, TICAM2, TIMP1, TLR2, TNFSF11, TREM2, TRPM7, TSPAN6, TUFM, TWSG1, UBA5, UBE2L3, UVRAG, VAMP3, VSNL1, WNT3A, WNT7B, XPO5, ZMYND10, ZNF148
Column: bt-30-1-98-supple2.xlsx-GO_BP-Unnamed_705

Genes (173): ABCC8, ACOD1, ACTL6B, AICDA, ANO10, APOE, ARAF, ARHGAP11B, ARHGEF2, ASTN1, AURKA, AVPR1A, BAG4, BAG5, BIRC6, BMP2, BRAF, BSND, C1QA, C1QL4, C1QTNF12, CACNA1C, CALM1, CALR, CAPN1, CASS4, CAV1, CCL13, CCL2, CD180, CD47, CDK10, CNOT12, CSRNP2, CSRP3, CYTH2, DDIT4, DNAJC1, ELL3, ENGASE, EXOSC10, FBXW7, GDF6, GGTLC2, GRHL2, H4C13, HAUS8, HK1, HMOX1, HOXD9, HR, HRG, HS3ST6, HSF4, HYAL2, ID1, IDI1, IFIT1, IGF1R, IL17A, IL1B, IL2, IL26, IL7, ILK, IPO5, ISL1, ITGA8, KCNA10, KEL, KIF26B, KIF5A, KIF5B, KLF7, KRTAP4-4, LEP, LOC102724197, LY6G6D, MAP3K7, MAPK9, MCCC2, MCF2, MEOX1, MNDA, MOS, MSR1, MYOCD, NAV3, NFKBIL1, NKX1-1, NKX3-2, NTRK1, NUP107, NUP85, NVL, OPHN1, OR14A2, OR52N5, ORM1, PALMD, PARP6, PARP9, PAX6, PDGFRB, PECAM1, PGA5, PHIP, PPID, PPP1CC, PROX1, PRRX1, PSMB6, PSMD5, PSPC1, PTEN, RAPGEF2, RARA, RBBP4, RELA, RELB, RHOB, RPL24, RPL9, S100A14, S100A8, SCX, SEMA5B, SEMG2, SERPINB10, SET, SETD7, SFRP4, SIX1, SLC25A38, SLC66A1, SLC8B1, SLC9A7, SNPH, SOD1, SOX2, SOX4, SPARC, SPEM1, SRPX, ST18, STAT5B, STK11, SUPT3H, TAOK2, TBC1D14, TERF2IP, TEX14, TGFBR1, THEMIS2, THOC1, THOC2, TIMP2, TLR3, TMEM67, TRIL, TRMT9B, TSPYL2, TWSG1, UBE2V2, UGT1A1, VAMP8, VRK1, WNT11, WNT5A, YTHDF2, ZNF335, ZNF703, ZP3
Column: bt-30-1-98-supple2.xlsx-GO_BP-Unnamed_706

Genes (171): AGGF1, AMOTL2, ANP32E, APAF1, APEX1, APOC2, ASAP1, BAG3, BAG4, BAG6, BCOR, CACNA1D, CACNA2D1, CALM2, CAV1, CCL14, CCL3, CD200, CD36, CEP295, CEP57, CERK, CHMP1B, CNOT9, CPAP, DMRTA2, DPY30, EDEM1, EIF3CL, EIF4A3, ERRFI1, ETAA1, FASLG, FBXL18, FN3K, FNIP1, GNL3L, GPR157, H4C14, HDAC4, HK2, HMGA2, HOXD10, HRH4, HSPA1A, ID1, ID3, IGF2, IGFBP5, IL18, IL4R, IL7R, INCENP, ING2, INHA, ITGA1, ITGA2, ITGB1BP1, ITIH1, JAM3, KALRN, KCNB1, KDM3A, KIF3B, KIF5B, KISS1, KL, KRAS, LAMTOR4, LCE3D, LCMT1, LDLR, LGALS3, LGALS9, LGR4, LIME1, LOXL3, LSR, LYL1, MAP3K19, MAPK10, MARCO, MDM2, MED25, MEOX2, MLST8, MRE11, MST1, MYB, MYRF, NBDY, NDRG4, NKX3-1, NOG, NPFF, NTRK2, NUP107, OR52N2, ORM2, OTX2, PABPC1L, PGC, PJA2, PPARG, PPP3CA, PRNP, PSEN1, PSMB10, PSMB7, PTGIR, PTK2, PTPRG, QDPR, QPCTL, RARB, RBM10, RDH14, RETREG1, RHOC, RIPK1, RNF111, RPL10, RPL26, RPS6KA4, S100A9, SELENOP, SERPINI1, SFRP1, SHANK3, SHOX2, SIX3, SIX4, SLC4A10, SLIT2, SORL1, SOX3, SP3, SPI1, SRSF4, SRSF6, SST, STK11, STN1, SVBP, SYK, TAP1, TBC1D25, TBX20, TESC, THBS1, TIGAR, TIMP3, TIPE3, TLR4, TMEM259, TMEM38B, TNF, TNFSF11, TREM2, TRIM27, TYRP1, UBE3A, ULK1, USP47, VAMP2, VANGL2, WDR35, WNT7A, WT1, ZC3H12A, ZFP36L2
Column: bt-30-1-98-supple2.xlsx-GO_BP-Unnamed_707

Genes (176): ABHD6, ACACB, ACOT1, ACTB, ADAM17, ADAM9, ANXA13, APOC3, ARB2A, ARL6, ARMC1, ATOH8, ATP13A5, AVP, BAG3, BCOR, C1GALT1, CACNA1E, CACNB1, CALM1, CAPNS1, CASK, CCL15, CCL3L1, CCN1, CDC14B, CDC42SE2, CHAF1B, CLEC4A, CLN6, CNOT6, CXCL8, DBF4B, DCAF17, DERL3, DOCK7, DSCAML1, EAPP, EIF2AK4, FAM3A, FBRS, FGF23, FOSL1, HES1, HIP1R, HOXD13, HSPA1B, HYAL2, IGFBP3, IL13, IL3, ILK, INCA1, ING1, INHA, INHBA, ITCH, ITGA2, ITGAM, ITGB1BP1, ITIH2, KCNC1, KISS1, KIT, KLK14, KLK3, LEP, LGALS9, LHX2, LIF, LIPT1, LMF1, LRRC7, LYN, MAP2K4, MAP2K6, MECP2, MET, MIA3, MKS1, MNS1, MSX2, MYBPC1, MYLK4, NEMF, NIBAN2, NMB, NOX5, NPSR1, NR1D1, NR1H4, NTRK3, NUGGC, OCRL, OR52E6, OR6B2, P2RX1, PAFAH1B1, PAK5, PARP14, PDCD1LG2, PFN1, PHB1, POLR2D, PPP1R12C, PPP1R14C, PPP3CB, PRDM16, PRKCI, PSMB8, PTCH1, PTGES, PTPRM, QSOX1, RAB3B, RASA1, RASSF2, RHBDF1, RHOA, RIMS3, RMI1, RNF31, RP1L1, RPL11, RPS6KB1, RTN4, RTN4R, RUNX1, S100A12, S100A14, S1PR2, SELENOP, SERPINB13, SERPING1, SIRPG, SKI, SLC7A3, SLC9D1, SMARCA5, SNX9, SOCS1, SOCS5, SOX18, SOX4, SOX9, SPI1, SPINT1, SRSF5, SSTR1, ST18, STC1, STING1, SUMO1, SUSD2, TAP2, TCN1, TENT4B, TET2, THBS2, TLN1, TMEM100, TNFAIP3, TOLLIP, TRIAP1, TRIM15, TRPV4, TYMS, UCP3, USP53, VAMP7, WNT5A, XBP1, XPO1, ZFYVE9, ZNF239, ZNFX1
Column: bt-30-1-98-supple2.xlsx-GO_BP-Unnamed_708

Genes (175): ACOT6, AHI1, AIRE, ANO1, APBA1, APOC3, ATAD1, ATP4B, AVP, AXIN1, BAG2, BCAS3, BCL2, BCLAF1, BMP2, BMP4, BOK, BPGM, C1QA, C1QB, CABP4, CACNB2, CCL19, CCL4, CCND1, CD276, CD74, CDC14A, CDC42, CDK5RAP3, CEP78, CIITA, CLOCK, CRIPT, CTNNBIP1, CUBN, CXCL10, CXCR2, DDX60, DNAJA1, DPEP3, DYNLL1, ELL, EVL, FBXW7, FCHSD2, FKBP6, GET1, GPR37L1, HERPUD1, HMGCL, HSPA5, IDO1, IFNG, IFT80, IGFBP4, IGL, IL13RA2, IL4, IMPACT, ING2, INHBA, ITGAM, ITGAV, ITIH3, KAT14, KCNC2, KDM2B, KIT, KNDC1, KNG1, KREMEN1, LAMTOR1, LEPR, LHX1, LMNA, LRRC52, LYZ, MAFA, MAP2K7, MCUB, MEF2A, MEPCE, MINK1, MSX1, MTM1, MTSS1, MYBPC2, NCAPG2, NDFIP1, NECAB2, NEURL1, NHERF1, NODAL, NRBP2, NRIP1, OASL, OR52E8, OR52K1, P2RX7, PBX1, PGF, PGLYRP1, PIF1, PIGT, PKP4, POLR2G, POU3F4, PPEF2, PPP3CC, PRKRA, PSMB9, PSMD10, PSMD9, PTEN, PTGS2, PTK2, PTPRO, RAD51, RASSF10, RHBDF1, RING1, RIPK2, RNASE3, RNF185, ROR2, RPL12, RRM1, RTF2, S100A13, SEMA4A, SEMA4C, SERPINE2, SERPINI2, SLC26A5, SLC30A1, SLC38A7, SMAD1, SMC1A, SMURF1, SOX10, SPAG16, SRC, SRSF6, SSTR2, ST6GAL1, STARD13, STIL, STXBP1, SYK, TAF7, TARBP2, TCN2, TGFBRAP1, THRA, TIPE3, TLR2, TMIGD1, TMIGD3, TRADD, TRIP10, TSGA10, UBA52, UCHL1, UGCG, USP31, VAT1L, VCPIP1, VSIR, WNT4, WWC3, XDH, XPO4, YWHAB, ZC3H15
Column: bt-30-1-98-supple2.xlsx-GO_BP-Unnamed_709

Genes (170): ABCC8, ACER2, ACVRL1, ADAMTS9, ADGRG1, APC, APOC4, ARG1, ARHGEF11, AXIN2, BABAM2, BCAS3, BCHE, BLMH, BRCA1, C1QC, CACNA1F, CACNB3, CALM3, CAV2, CBFB, CBX8, CCL21, CCL5, CCN1, CCNI2, CD40, CD79A, CDK10, CHMP5, CTC1, CYP4F11, DIXDC1, DLL4, DNAJC10, ELMO1, FAM161A, GFRAL, H3-4, HDAC8, HEG1, HERPUD2, HNRNPA2B1, HRAS, HSPA5, IGLL1, IL10, IL5, INCA1, INHA, INHBB, INS, IRS2, ITGB1, ITGB2, ITIH4, KCNC3, KIF17, KMT2D, KNL1, KPNA1, KRTAP9-4, LHB, LIF, LIMA1, LRRC8D, MACIR, MAP3K7, MEF2C, MITF, MOGAT3, MTRFR, MUC1, MYB, MYBPC3, MYNN, NCOA4, NDFIP1, NDFIP2, NDRG4, NEK5, NEMF, NMNAT1, NMNAT3, NONO, NRXN3, NSD3, NUMA1, OGT, OPHN1, OR52E4, OR52I1, OR56A5, P3H1, PA2G4, PAK1, PCBP2, PDGFD, PDK1, PEF1, PELI2, PGK1, PIH1D1, PIN1, PPP3R1, PRKACA, PRNP, PROX1, PRSS12, PSMB10, PSMD10, PTBP1, PTGS2, PTPRS, RAE1, REG1A, REL, RIMBP3B, RNASE6, RNF150, RNF2, ROBO4, ROCK2, RPL13, RRM2, S100B, SART3, SERPING1, SFRP1, SHH, SIM2, SLC22A25, SLC38A4, SLC4A10, SMAD2, SMPD3, SNX4, SOX11, SOX17, SPN, SPRY4, SPSB1, SSH3, SSTR3, STEAP3, STK24, SV2B, SYTL2, TAOK2, TBP, TCP1, THY1, TMBIM6, TNC, TNF, TNFRSF11A, TRIM44, TUT7, UCHL3, UCN, UGT8, USP17L2, USP6, USP9X, WDR70, YWHAB, YWHAE, ZBTB14, ZNF106, ZSWIM4
Column: bt-30-1-98-supple2.xlsx-GO_BP-Unnamed_710

Genes (169): AAAS, ABCD3, ACKR3, ADGRB1, ANO1, APCS, APOB, APOD, APP, ARF4, ARHGAP17, ARHGEF17, ASCL1, ATP9B, BCL2A1, BMP5, BTNL2, BUB1B, C1QB, C1R, CACNB4, CALM2, CALR, CASP3, CASR, CASS4, CAV2, CBX2, CCL23, CCL7, CD40LG, CHMP5, COP1, CPEB1, CSRP3, CTDSP1, DCAF1, DHFR, DLL4, ELOC, ERBIN, FGF18, FOXL2, FOXP3, GAB2, GGTLC1, GPR55, GTSE1, H4C9, HECW2, HNRNPU, HRH1, HSPB1, HTRA3, IFI16, IFNA1, IGHMBP2, IKBKB, IL12A, IL33, IL6, INHBA, INHBC, INPP5D, INSIG1, ITGB2, ITGB3, ITSN2, JAK2, KANSL2, KCTD5, KIF20B, KPNA2, KPNB1, KRTAP4-1, LHCGR, LIFR, LIN28A, MESP1, METTL3, MIB1, MKKS, MUC2, MUS81, MYBPH, MYC, NECTIN4, NME9, NOS3, NPLOC4, NR1H2, NR4A2, NRXN1, NUGGC, OR51D1, OR52E5, OR5T1, P2RX1, PAF1, PDK2, PGR, PIWIL3, PKD1, PLA2G1B, PLA2G3, PLPP1, POU4F1, PPP1R14D, PPP2R3C, PPP3CB, PPT1, PRAMEF33, PSMC1, PSMD11, PSMG1, PTEN, RAB8A, RANBP2, RBM10, REG1B, RFWD3, RGN, RIC1, RIPK1, RNASEL, RNF144A, RNF34, RNF4, RPF2, RPL15, RTKN, SAA1, SCIMP, SFRP1, SIX1, SLC16A12, SLC1A2, SLC30A10, SLC30A2, SLC39A10, SLC47A1, SLIT2, SMAD3, SOCS1, SOHLH2, SPINT1, SPTA1, SRF, SSTR4, ST3GAL1, STRA6, SV2A, TAL1, TBXT, TF, TIGD5, TJP1, TMSB4X, TUG1, UBTFL1, UBXN11, UFD1, UGCG, USP46, VAMP8, VEZF1, YWHAE, YWHAG, ZC3H10
Column: bt-30-1-98-supple2.xlsx-GO_BP-Unnamed_711

Genes (166): AICDA, AIFM1, ALDH8A1, ANOS1, AP1AR, APBA1, APOA1, APOBEC1, APOBEC3G, APOE, APP, APPL2, ARG2, ARID1A, ATP2B4, BAD, BBS2, BCOR, BMP8A, BUB3, C2CD5, CACNG1, CALM2, CALR, CATSPER4, CBFA2T3, CCL8, CD207, CD40LG, CD44, CDC20, CDK13, CLEC3B, CLIP1, CORO1B, CRTAM, CXCL11, DTL, FAAP100, FBXO11, FBXW5, GPR68, HACE1, HDAC9, HES5, HPF1, HPRT1, HS1BP3, HYAL2, IFI27, IFNA2, IL12B, IL1A, IL6R, INHBB, INS, INSIG1, IQGAP1, IRS2, IST1, ITGAM, ITGB3, ITPR1, KCNC4, KMT2A, KRAS, KRTAP4-5, LANCL2, LBP, LGMN, LHX1, LIG4, LRP1, MAEL, MAGOH, MAPK1, MAVS, MCOLN3, MCUB, MELK, MOV10, MTG1, MUC3A, MYF5, NCKIPSD, NME9, NMI, NTN1, NUDT9, OR56A3, P2RX7, PAK2, PARP14, PCGF1, PDK3, PEX2, PI3, PICALM, PID1, PIWIL2, PLA2G5, POU4F1, POU4F2, PRAMEF19, PRDM6, PRKAA1, PRKACB, PRMT2, PSMC2, PTGIR, PTK7, PXK, RAB25, RAD21L1, RAP1A, RELA, REPS1, RIPK2, RNF5, RPL17, RTN4R, SCT, SESN2, SFRP2, SHC1, SIX1, SIX3, SLC22A10, SLC30A3, SLC6A15, SLC6A4, SOST, SPATA31C1, SPOCK1, SPP1, SRC, SRCIN1, SRPK2, SSTR5, ST3GAL2, STX7, SYAP1, SYNJ2BP, TAC1, TARBP2, TBCK, TBX20, TCP1, TERF1, TFR2, TLE6, TLR2, TNFAIP6, TP53BP1, TRRAP, TTBK1, UGT8, UNC5C, USP27X, USP4, VAV2, VMP1, VPS4B, YWHAG, YWHAH, ZFAND5
Column: bt-30-1-98-supple2.xlsx-GO_BP-Unnamed_712

Genes (170): ABCE1, ACSBG2, ACTR3B, ADAM17, AJUBA, ANAPC11, ANO10, APRT, ARF1, ASCL2, AURKB, AVP, AVPR1A, AXIN2, BAG3, BCL2L1, BUB1, C1S, CALM3, CAMK2D, CAPZA3, CARTPT, CAST, CATSPERB, CBL, CCL1, CCL11, CCL2, CD2, CD47, CD79B, CDH1, CEMIP, CHRD, CREB3L3, DAGLA, DGKD, DOCK8, DRC9, EIF2AK4, ELOVL1, EOMES, FADD, FAM20A, FGF23, GATAD2B, HPCA, HRAS, HTR1D, IFNA4, IGF1, IGF1R, IL12RB1, IL1B, IL6ST, INKA1, INPP5B, INS, INSM1, IRF8, ITCH, ITGB2, ITK, ITPR2, KARS1, KLHL15, KLHL42, KMT5C, KRT1, KRTAP4-3, LAX1, LCN2, LILRA5, LIMS1, LRIG2, LRP2, LUZP1, MAPK3, MAPT, MRPL49, MUC4, MYF6, MYH9, MYOT, NANOS3, NCOR1, NKRF, NOLC1, NOTCH1, NRP1, NUCKS1, NUP214, OR52A5, OR56A5, OVOL2, P2RY6, PAFAH1B2, PAK3, PDGFA, PDK4, PGAM4, PHIP, PIH1D1, PINK1, PLAUR, PLK1, POU4F2, POU4F3, PPP1R10, PPP3CA, PRAMEF12, PRAMEF20, PRCP, PRKAA2, PRKACG, PRMT1, PROS1, PSMC3, PYCR1, RABEP1, RAP1B, REN, RHOA, RNF6, ROCK2, RPL18, RPRM, RTN4, RUNX3, SEMA6A, SERPINB5, SFRP4, SGTA, SHC4, SHMT1, SKI, SLC2A1, SLC30A4, SLIT2, SLMAP, SMPD3, SNX4, SOX17, SPOCK2, SPP1, SPTBN1, SRF, SRGAP2C, SSNA1, ST14, TCP1, TENM2, TERF2, TFRC, TIGAR, TLR4, TNFAIP2, TNFRSF1B, TOMM20L, TRIM72, UBTFL1, USP1, VPS18, WDR35, XCL1, XRN1, YWHAH, YWHAZ, ZBTB7B, ZFP36L1
Column: bt-30-1-98-supple2.xlsx-GO_BP-Unnamed_713

Genes (168): ALDH18A1, ANKIB1, ANO1, APC, APEX1, APOE, ARHGAP18, ARHGEF1, ARHGEF10L, ARID1B, ASAH2, BANK1, BCL2L1, BCL2L12, BCL2L2, BID, BMP4, BMP6, BNC1, BPY2B, BRAF, BTBD18, C1QC, C2, CACNA1S, CAMSAP3, CAPN3, CCL13, CCL2, CD81, CDC7, CDK5RAP3, CFAP69, CRIPTO, CX3CL1, DEFB126, DEFB135, DMAP1, DSCAML1, DUS2, DUSP16, DYNLL1, DYNLT1, EGLN1, ENPP2, FAS, FEZ2, FEZF2, FZD5, FZD8, GPAM, GRXCR1, HES6, HIRIP3, HRG, HTR2B, IFNA5, IFT80, IGFBP5, IL13, IL17RC, IL1R1, IL7, ILDR2, INPP5D, INSR, IRF1, ITGB3, ITPR3, JAK2, KCNAB1, KCND1, KDR, KGD4, KIF20B, KLF9, KRTAP4-2, LDHA, LGMN, LHX2, LMNA, LMO2, LONP2, LRP4, LRRC8D, MADCAM1, MAPK7, MFN2, MICALL1, MINK1, MLLT3, MUC5AC, MVP, MYH10, MYOC, MYOM1, NCOA1, NDFIP1, NEUROG3, NOTCH3, ONECUT2, OR10A6, OR51B6, PADI6, PCM1, PDE5A, PLCB2, PLXDC1, PLXNA3, PMAIP1, POLR3B, PPEF2, PPM1F, PRAMEF5, PRAMEF8, PRDX1, PSAPL1, PSMC4, PSMD13, RAP2A, RHOA, RIOK3, RNF111, RNF40, RPL18A, RPL5, RSAD2, SERPINE2, SHH, SHISA6, SHMT2, SINHCAF, SIRT7, SKIL, SLC12A6, SLC2A1, SLC39A9, SMURF1, SMYD3, SOCS5, SOX17, SRC, SRF, ST3GAL4, STAR, STRBP, SYBU, SYNGAP1, TERT, TET1, TFAP2E, TGFB1, TMEM129, TMOD1, TNFAIP6, TRADD, TRAF4, TRAF7, TRIM67, USP35, USP50, VANGL2, VARS1, VCP, VPS54, YWHAZ, ZFP36, ZFP36L1
Column: bt-30-1-98-supple2.xlsx-GO_BP-Unnamed_714

Genes (167): ADAM9, ADAMTS3, AGGF1, AHNAK, AKIRIN2, AMIGO1, APOL1, ARK2C, ARNT, BAK1, BCCIP, BCL3, BECN1, BLOC1S3, BMP2, BMP7, BPY2C, BRAF, C1R, C3, C6orf120, CACNA2D1, CARMIL1, CASP3, CCL14, CCL3, CCN3, CD3E, CD68, CDC45, CDNF, CFLAR, CLTRN, CNGB3, CORO1B, CPLANE1, CXCL12, CYB5R2, DEFB134, DELE1, DIAPH3, EIF6, EZR, FEZ1, FGF19, FKBP14, GAL, GCC2, GFI1B, GFRAL, GGNBP2, GMCL1, HES1, HRAS, HTR6, ID1, IFNA6, IGF2, IKBKB, IL13RA2, IL1A, IL1RAP, IL7R, IMPACT, INAVA, INSL3, IRF1, IRF4, JAK2, JUN, KCND2, KIF2A, KLHL15, KLHL8, KRTAP3-3, LDLR, LMO1, LOX, LPIN3, LRP8, MAPK10, MAPK8, MASP1, MBNL1, MLLT6, MRRF, MTA3, MUC6, MYOCD, MYOD1, MYOZ1, NCOR1, NFKBIZ, NHERF1, NOX4, NUMB, NUP155, OR4X1, OR51M1, PAK1, PARL, PARP10, PCDH11Y, PDCD5, PDGFB, PDGFRA, PDX1, PICALM, PIP4K2B, PML, PORCN, PPP1R14D, PRAMEF17, PRAMEF9, PRDX2, PRKACA, PRKN, PRKRA, PRMT1, PSMC5, PTBP1, PTPN1, PTTG1, PYGB, RARA, RASIP1, RGS2, RIPOR2, RO60, RPL11, RPL19, SALL4, SCG2, SDCBP, SEMA7A, SERPINB13, SHC1, SHISA2, SLC2A2, SMPD3, SMURF2, SPX, SRI, STAT1, TACR3, TCHP, TFAP4, TFDP1, TMEM33, TMEM38B, TMSB4X, TNFRSF11A, TNFRSF1B, TNFRSF25, TNFSF15, TNKS, TNKS2, TOLLIP, TSPO, VIM, WDR48, ZFHX3, ZFP91, ZFYVE1, ZIC1, ZMAT3, ZNF205
Column: bt-30-1-98-supple2.xlsx-GO_BP-Unnamed_715

Genes (162): ACP4, ACSL5, ACSM2B, ADIPOR1, ADTRP, AIMP1, AQP3, ARCN1, ARHGAP12, ARHGEF10, ARHGEF10L, ATP10A, BCL6, BECN1, BIRC2, BMP4, BMP5, BMPR1A, BRCA2, C1QTNF12, C3, CACNA1C, CACNB1, CALM3, CASP3, CCL15, CCL3L1, CD58, CDC34, CDKL4, CITED1, CLDN5, CLSPN, CRTC3, CXCR4, DAZ3, DCAF11, DENND4C, DNAJA4, DYNLL1, FBXW4, FOXO4, FZD9, GDF15, GMCL2, GNPNAT1, HAMP, HDAC3, HDAC4, HDAC9, HECW2, HES1, HSP90B1, HYAL1, ID2, IL10, IL18RAP, IL1B, IL1RN, ILDR2, INO80B, INSYN1, IRAK1, IRF6, IRF7, JUP, KCND3, KEAP1, KIT, KLK7, KRTAP2-4, LEP, LTB, MAP2K5, MAPK11, METTL1, MUC7, MXD3, MYO10, MYOG, MYORG, NCAPG2, NDFIP1, NDRG4, NLRP12, NPY2R, NR1H4, NUP93, OPA1, OR51Q1, OXR1, PAK1, PARP9, PAX2, PCBP2, PDCL3, PDGFRB, PINX1, PITX2, PLCG1, PLEKHA1, PLEKHN1, PPARA, PPEF1, PPM1D, PPP1R9A, PRAMEF10, PRAMEF4, PRKCA, PRMT6, PSMA1, PTEN, PTN, PYGL, RAB37, RAPGEF2, RARA, RASSF10, RGS4, RIC1, RIPK1, RMDN3, RNF216, RPL21, RPL39, RPS2, SAMD5, SGCA, SH3BP5L, SHCBP1L, SIX1, SLC38A7, SPEF2, SPSB4, SREBF2, ST6GAL1, ST8SIA4, STAB2, STAR, STAT3, STON2, TAF7, TBC1D24, TBCCD1, TEK, TFDP2, TFRC, THADA, THY1, TMEM175, TMEM38A, TNFRSF14, TP53BP1, TREM2, TRPV6, VIP, VWC2L, WARS1, WDR18, WDR19, ZMIZ1, ZSWIM9
Column: bt-30-1-98-supple2.xlsx-GO_BP-Unnamed_716

Genes (169): ACD, ACTB, ADIPOQ, AGFG1, ALG8, ALKAL1, APOB, APPL2, AR, ARF6, ARV1, ASIC4, ASXL2, ATAT1, ATF1, AVP, BAG4, BEST2, BIRC2, BMPR2, BRAF, C19orf12, C1S, C3AR1, CACNA1D, CACNB2, CALR, CASP2, CASP8AP2, CAV1, CCDC8, CCL16, CCL4, CD164, CDC23, CDC42, CEP135, CHMP3, CHMP4C, CHRNA9, COL20A1, CPVL, CYB5R1, DAZ2, DNAJC10, EDEM1, EEPD1, EIF4H, FCN3, FOXP3, GCC2, H3C7, HAVCR2, HDAC4, HMGA2, HRH4, HSF1, ID4, IFIT2, IFNA7, IGFBP3, IL10RA, IL15, IL1RAP, IL1RN, IL2, IL33R, IL36R, IRAK2, IRF1, IRS2, ISY1, ITGB1, JAM3, JUP, KARS1, KCNE1, KIF16B, KSR1, LGALS1, LHX8, LPAR2, LPL, LRIG2, LRP2, MAPK13, MCUR1, MFAP1, MOSPD1, MSH2, MT3, MVK, MYOC, NAA35, NADK, NHLRC3, NMNAT1, NOX5, NPY5R, NSD3, OPRM1, OR51I1, OR5D13, PAK2, PAX6, PICK1, PITX3, PIWIL1, PLEK, PPARD, PPP1CA, PRKAA1, PRKACB, PRKCB, PSEN1, PSMA2, PTGS2, PTK2, PTMA, PTPRC, PWWP3A, PYGM, RAB40C, RAB7A, RARB, RIF1, RIPK2, RNF207, RPL22, RPS3, RPS6KA3, SCRT1, SGK1, SH3GL3, SHH, SHISA6, SKIC8, SKP2, SLC12A5, SLC6A3, SMOC2, ST3GAL3, STAT3, STAT5B, STEAP3, STIM1, SVBP, TAT, TERF1, TESC, TGFB1, TMEM100, TNF, TNFSF14, TOX, TPT1, TRAF2, TRIM23, TRPM8, TSSK3, ULK1, ULK2, USP17L8, VANGL2, VLDLR, VPS25, WIPF3, ZFP36L1, ZNF706
Column: bt-30-1-98-supple2.xlsx-GO_BP-Unnamed_717

Genes (168): ACVRL1, ADGRE5, ADGRV1, APP, ARHGEF2, AVPR1A, BCAR1, BLM, BLOC1S3, C1QBP, C1QTNF12, C2, CAB39, CACNB3, CAMK2D, CAPRIN1, CAPRIN2, CAV1, CBLN1, CCK, CCL17, CCL5, CCND1, CD151, CDH23, CDKL5, CEP135, CLN6, DPH7, EDEM1, EED, ELOVL6, EXOSC3, EXOSC4, FBXW7, FERMT3, FGFBP1, H4C1, HAT1, HERPUD1, HMGA2, HSD17B4, HSF1, HSF2, ICAM1, IFIT3, IFNA8, IFT56, IGFBP4, IL10RB, IL17A, IL2, IL2RA, IL4, IRF3, ISL1, JUN, KARS1, KAT8, KCTD5, KLF7, KRT2, LEF1, LGALS9, LIMD1, LRP1, LRP6, LTF, MAP2K5, MAP3K14, MAP3K15, MCOLN3, MMP12, MNAT1, MSH3, MTR, MTSS2, MYC, MYEF2, NAP1L1, NAPA, NPDC1, OR51I2, OR5D16, OTX2, PAK3, PCID2, PIH1D1, PIWIL2, PKD1, PPARG, PPP1R12A, PPP2R5B, PRKAA1, PRKACA, PRKACG, PROK2, PSMA3, PSMC6, PTCH1, PTK2, PTK6, PTPN11, PTX3, RARG, RGS10, ROCK2, ROR2, RPL23A, RPS6KB1, RPS7, SCYL2, SEMA3E, SEMA4C, SERPINF2, SH3GL2, SHH, SHMT2, SLC25A23, SLC2A1, SLC30A1, SLC30A10, SLC4A9, SLC6A17, SLC6A4, SOX7, SPACA1, SQOR, SSTR4, ST3GAL1, ST8SIA1, STAT1, STIMATE, STING1, STK3, SYCE3, TBX1, TCL1A, TESC, TESK1, TMEM107, TMEM231, TNFRSF14, TNFRSF1A, TNFSF13, TNFSF15, TNKS2, TPPP3, TRAF3, TRAPPC6A, TRIM23, TRPC1, TRPM2, TSPO, UBASH3B, UBE2L6, USP17L7, USP28, USP50, VPS13D, WDR19, WFS1, WNK1, WNK3, WWOX, ZFP36, ZFP36L2, ZNF253
Column: bt-30-1-98-supple2.xlsx-GO_BP-Unnamed_718

Genes (168): ACP3, ADIPOR2, ALG12, ASAP1, ATXN3L, AXL, B4GALT2, BAK1, BCL10, BCL2L12, BMAL1, BMP2, BMP4, BMP6, C1QTNF12, C3, CACNB2, CACNB4, CASQ1, CCL18, CCL7, CCNL2, CD74, CDADC1, CEACAM6, CGN, CHRNA9, CNOT6, CROCC, CUL5, DAP3, DDX21, DNAJA1, DTNBP1, ELOVL1, ELP3, EP400, ERI1, FAM170A, FBXW5, GDF3, GDF6, GPR55, GSTK1, H2AC12, HERC5, HSF4, IGFBP5, IL11, IL18, IL3, IL4, IL6, INPP5K, IRF4, IRS1, ITCH, ITGA2B, JCHAIN, JUNB, KCNA1, KCNF1, KIDINS220, KRT16, LHCGR, LRP2, LRP5, LZTS3, MAP2K7, MARS2, MED1, MEIG1, MEPCE, MFSD2B, MNAT1, MOV10, MRPL23, MSH4, MUC13, MYD88, MYH9, NAP1L2, NCAPG, NR4A2, NTN1, OR52D1, OR5W2, OXTR, PANK2, PARN, PARP16, PARP9, PCBP4, PDPK1, PHF10, PIH1D1, PINK1, PKD2, PKIB, PLN, PPP1R1A, PPP3CA, PRKACA, PRKACB, PRKAR1A, PRODH2, PSMA4, PTEN, PTK2, PTPN14, PVR, RAB11FIP3, RB1, RBP4, RBX1, RESF1, RIPK1, RNASE10, RNF186, RNF207, ROCK1, RPS19, RPS27A, RUNX1, SCARF1, SFXN3, SH3RF3, SHC1, SHOX2, SLC2A4, SLC39A7, SLC39A8, SLC4A11, SLIRP, SMAD4, SPAG9, SPATA2, SRGAP2C, STAC, STAT3, STC1, STEAP3, STK11, STK4, TBXA2R, TESPA1, TFAP4, TIA1, TLN1, TMEM63B, TNFRSF11A, TNFSF12, TP53, TRAF6, TRAK2, TRIM24, TRIM5, TRPC3, TSG101, UIMC1, UQCC3, USP17L2, USP29, USP50, WDR24, WNT1, XKR7, ZBTB7B
Column: bt-30-1-98-supple2.xlsx-GO_BP-Unnamed_719

Genes (171): AARS2, ABCC8, ACADL, ADGRB1, AHI1, ANKIB1, APOO, AR, AREG, ARRDC1, ASAP1, ATF4, ATP2B4, ATXN7, B2M, BAG4, BARD1, BCL2, BEND3, BMP4, BTG2, BTRC, C3AR1, CACNB3, CACNG1, CASP3, CASP8, CAV2, CCDC88A, CCL19, CCL8, CD247, CD84, CDT1, CFAP43, CLDN18, CNOT8, CNOT9, CPLANE1, CRADD, CREB3L2, CXCR5, DERA, EIF2AK2, ELFN1, ESPL1, FBXW7, GADD45B, GRHL3, H1-7, H2BC12, HCN2, HDAC9, HIF1AN, HRNR, HSPA1L, HSPA5, ID1, IDO1, IER2, IFNA10, IFNA2, IL12A, IL4, IL4R, IL9, IRF5, IST1, ITGA3, JUND, KAT2B, KCNA1, KCNA2, KCNE2, KCNG1, KIDINS220, KIF18A, KLF16, LCK, LOXL1, LPIN3, LRP4, LTA, LYN, LZTS2, MAD1L1, MAFB, MAG, MAP1S, MBOAT7, MCOLN3, MNT, MSH5, MSRB1, MYH10, NAPA, NCAM1, NDNF, NECTIN2, NHLRC1, NMNAT3, NOX5, NR2F2, ODAM, OR52H1, OR8H2, P2RX3, PAX7, PEX7, PID1, PIDD1, PINK1, PKP1, PLA2G6, PLSCR1, PPP1R1A, PRKAR1A, PRKAR1B, PRKCD, PROP1, PRR7, PSMA5, PSMD1, QDPR, RASSF2, RBL1, RCN3, RHOA, RHOJ, RNASE13, RPL10, RPL24, RPS27A, RTEL1, SEC62, SEMA6A, SETMAR, SGTB, SHH, SLC11A1, SLC16A1, SLC25A28, SLC39A4, SLC6A11, SLC9A4, SMARCD3, SOBP, SPRY4, STAT5B, STC1, STXBP1, SYNJ2BP, TBCK, TCF21, TEKT3, TNFSF9, TNS3, TP53INP1, TP63, TPBG, TRABD2B, TRAF2, TRIL, TRPC4, TSPAN7, TTN, UQCC2, WNT5A, ZCCHC3, ZDHHC4, ZNF622
Column: bt-30-1-98-supple2.xlsx-GO_BP-Unnamed_720

Paper: PMC8724844 (part 116 of 138)
